Paper: PMC5827969
Gene lists read by software from the paper's tables and supplementary files (Rummagene). Names were converted to human gene symbols, whatever the organism studied; row order is not kept.

Column: v1.xml-Table-1-TargetGene
Genes (6): CCL5, CCL3, CCL2, CXCR2, GAPDH, CXCL1
